Gene lists read by software from the paper's tables and supplementary files (Rummagene). Names were converted to human gene symbols, whatever the organism studied; row order is not kept.

Genes (57): ABHD16B, AIF1, AIM2, ALDH3B1, ARID3A, ATP6V1E2, CBFA2T3, CCIN, CD3D, CEACAM6, CLEC4A, CMTM8, CRYBB1, CTSZ, EGFL7, ESPNL, FASLG, FCGRT, FOLR3, FUT3, FYB1, GFI1, GHDC, GLYCTK, GPR25, GSTP1, HDAC10, HTRA4, IFNGR2, IL19, IL27, IRF7, KCNE1, KLC1, LGALS4, LTBR, LTC4S, MPG, NDUFS2, NFE2, P2RY2, PADI4, PNPLA2, SEPTIN9, SERPINF1, SH3TC2, SLC43A3, SLC67A1, SOCS2, SPAG4, STAB1, STK24, SYDE1, TMEM44, TNNI2, TXK, VWF
Column: v1.xml-Table_2-Unnamed_2

Genes (5): BNC2, FBRSL1, IGFBP7, RBFA, XRCC2
Column: v1.xml-Table_3-Nearest_Gene

Paper: PMC4071957
